Gene lists read by software from the paper's tables and supplementary files (Rummagene). Names were converted to human gene symbols, whatever the organism studied; row order is not kept.

Genes (45): PLEKHG4B, ALG2, GJB1, NTS, HCK, FMO4, IFITM1, CPA4, DXO, PEX5, GINS2, ATPAF2, NPM3, CDCA7, KCNIP1, CLSPN, ZWILCH, CCNG2, SGCE, SCGN, AMPD2, PODN, MEGF6, ADCYAP1, RGS13, LAYN, CDC6, USP18, NKRF, TFAP4, OAF, MCM5, CLCNKB, DDO, IL10, LGALS4, RAB3B, P2RY13, TMEM125, AMOTL1, TMEM97, MOSPD2, FAHD2B, BRCA1, CDON
Column: 41392_2023_1511_MOESM2_ESM.xlsx-E6b_Regulatory_unit_top_genes-Unnamed_451
Caption: to various clusters using well-established sets of marker genes (Fig. 3c and Supplementary Data **1**)  Supplementary Data 1

Genes (48): PSIP1, ATP6V0E1, SUB1, TMEM147, ELOB, PRADC1, POLR2F, EIF2S2, ERH, H2BC11, PHF7, RHEB, PFDN2, ZNRD2, CDK2AP2, MEA1, GABARAPL2, TMEM50A, ELOC, HYLS1, PCM1, SPCS1, MICOS10, CEP78, MKKS, KLHL7, ABLIM2, CALM3, POMP, JAG1, COPRS, CEP43, CCNO, CCDC74A, TEX30, GTF2A2, TMEM14B, CHCHD2, ANAPC10, NDUFAF3, CIAO2B, BCL2L12, CEP41, SEC61B, PSENEN, ATP5MK, ORMDL1, TAF9
Column: 41392_2023_1511_MOESM2_ESM.xlsx-E6b_Regulatory_unit_top_genes-Unnamed_452
Caption: to various clusters using well-established sets of marker genes (Fig. 3c and Supplementary Data **1**)  Supplementary Data 1

Genes (49): SLC7A5, SPIB, NFKB2, PADI2, CCSER1, NFKB1, IRF7, PTPN1, ATF2, TASL, GBP1, RUNX3, RALA, CXCL10, TTYH2, LILRA5, PTPRE, P2RY6, LYPD6, RIPK2, RNF217, GPR35, IFIT2, ZMYM6, DACH1, SOD2, IL4I1, TYMP, SELL, GPR183, NFKBIA, COXFA4L3, ZBED6, PLEK, FLCN, FNIP2, BCL2, CD5, SLAMF7, ZFAT, ZNF804A, BATF3, RELT, OXT, MTHFD2, RAB8B, ATF5, GPR84, KCNN1
Column: 41392_2023_1511_MOESM2_ESM.xlsx-E6b_Regulatory_unit_top_genes-Unnamed_454
Caption: to various clusters using well-established sets of marker genes (Fig. 3c and Supplementary Data **1**)  Supplementary Data 1

Genes (48): NEDD9, IFITM1, TMTC1, NOTCH1, KLF4, ZNF443, APOL3, SNRK, KLF6, MSRB3, MCF2L, APOLD1, JUN, ID3, SOX18, DLL1, ZNF467, RAMP3, H3-5, BCL6B, DNAJC10, ARID5A, S1PR1, KLF10, HYAL2, EHD4, CAVIN1, LFNG, HEG1, RAB3C, RHOB, ASAP1, NR2F2, ZNF699, CPT1C, ZFP36L2, TNS2, IER3, EGFL7, SUSD3, KLF2, HSD17B13, SH3BP5, MUC5AC, ADAMTS1, SESN2, DDIT3, ATF3
Column: 41392_2023_1511_MOESM2_ESM.xlsx-E6b_Regulatory_unit_top_genes-Unnamed_455
Caption: to various clusters using well-established sets of marker genes (Fig. 3c and Supplementary Data **1**)  Supplementary Data 1

Genes (40): METTL4, COG2, RNF111, YY2, PI3, ZNF737, CYP3A4, NUP35, SPC25, ZNF471, PSTPIP2, KLHDC8A, ARHGAP10, MARK4, FIZ1, DNAJC24, SPIDR, TMEM187, SPIB, BANK1, TFIP11, CR1, FCRL1, RNF125, OXSM, NARF, LIMD2, LPO, AMBRA1, ZNF124, GHRL, POU2F2, TMEM45A, LPCAT1, SLC26A11, ARHGAP45, CYTIP, TNFRSF18, CPSF3, ZNF414
Column: 41392_2023_1511_MOESM2_ESM.xlsx-E6b_Regulatory_unit_top_genes-Unnamed_456
Caption: to various clusters using well-established sets of marker genes (Fig. 3c and Supplementary Data **1**)  Supplementary Data 1

Genes (46): SFTA2, GPR82, DNAJB9, VCPKMT, HHIP, RNASE1, GUCY1A1, EDNRB, SFTPB, SFRP5, CD302, GGTLC1, POLR3D, ETV5, TNNC1, NPC2, NRGN, RGPD5, CCDC141, PEBP4, MFSD2A, CRIP3, DNAJB14, SLC34A2, GGT1, ACOXL, LPCAT1, SFTPD, AQP4, PPP6R1, KCNJ5, H1-5, ANXA6, ACSL4, SFTPA1, SFTPC, LRRC36, TRIM27, EMC2, LRRK2, NAPSA, AEN, TLR1, ZNF613, LAMP3, H1-3
Column: 41392_2023_1511_MOESM2_ESM.xlsx-E6b_Regulatory_unit_top_genes-Unnamed_457
Caption: to various clusters using well-established sets of marker genes (Fig. 3c and Supplementary Data **1**)  Supplementary Data 1

Genes (48): UNC13D, KRT13, CYSRT1, KIFC3, TMPRSS2, HSPB8, NCCRP1, PLIN3, CHAC1, GPRC5A, TP53INP2, EHD1, GDF15, MUC21, PRSS27, MAB21L4, EPHX3, KRT78, ECM1, AIF1L, NIBAN2, SAMD9, CST6, CDC42EP1, C15orf62, EMP1, SCEL, SPNS2, PRSS22, ANXA9, TMPRSS11B, SPINT1, CEACAM1, TICAM1, ZNF431, MXD1, DUSP5, DUOXA2, DHX35, TMPRSS11E, KRT80, HPGD, MAL, OAS1, PPP1R3C, SPRR3, A2ML1, TMPRSS11D
Column: 41392_2023_1511_MOESM2_ESM.xlsx-E6b_Regulatory_unit_top_genes-Unnamed_458
Caption: to various clusters using well-established sets of marker genes (Fig. 3c and Supplementary Data **1**)  Supplementary Data 1

Genes (46): OVOL1, SERPINB2, UBE2S, CENPO, HAS3, DSG3, CRLF3, SPRR2A, SPRR2D, ITGA6, ZNF512B, KNSTRN, KIF16B, TFAP2A, FAM117B, SERPINB13, WDFY2, S100A3, SERPINB5, KRT6B, ABCA12, RTKN2, CACNB4, PDGFRA, DSC2, GPR87, JMJD4, LONRF2, ABTB3, PKP1, KRT6A, PRKAR1B, PLEKHN1, S100A2, S100A14, CLMB, TRAPPC3, LAD1, NDRG1, RAET1E, SFN, CYB5R2, POSTN, MYRFL, FOSL1, IL20RB
Column: 41392_2023_1511_MOESM2_ESM.xlsx-E6b_Regulatory_unit_top_genes-Unnamed_459
Caption: to various clusters using well-established sets of marker genes (Fig. 3c and Supplementary Data **1**)  Supplementary Data 1

Genes (50): BMP2K, CTSS, MARCO, CD81, FCGR3A, GYPC, LY96, CD163, LIPA, CTSZ, TLR4, SAMHD1, NUPR1, MAFB, FTH1, GRN, PLEKHO2, SLC1A3, GNAI2, P4HA1, HMOX1, CORO1C, GPNMB, AIF1, HLA-DMA, GPCPD1, C1QB, CFD, PSAP, CTSD, DOK3, MSR1, LST1, FTL, NPL, DAB2, TMSB4X, ITGB2, GCHFR, GLIPR2, ZBED6, MPP1, ABHD12, TBC1D4, C1QA, THEMIS2, SBNO2, FCGRT, HLA-DMB, C5AR1
Column: 41392_2023_1511_MOESM2_ESM.xlsx-E6b_Regulatory_unit_top_genes-Unnamed_460
Caption: to various clusters using well-established sets of marker genes (Fig. 3c and Supplementary Data **1**)  Supplementary Data 1

Genes (47): PTEN, SDCCAG8, TLE3, CHST6, CERT1, FOXN3, TGM2, GTF2A1, TRIQK, SEC23IP, AKAP11, CLK1, TOX3, SMAD2, SLC11A2, CMTM6, ITGB8, ZBTB44, WBP1L, ZMYND8, FBXL5, BLTP2, ADO, SECISBP2L, PDCD6IP, GK, RBM20, MBP, PTPRA, MMGT1, TASOR, JMJD1C, PHKA2, HIPK2, SUMF2, FBXL4, DDX17, PSD3, RUNX1, TCF7L2, FAM120A, OPA3, FAM53C, CARS2, VEZF1, DTX4, PREPL
Column: 41392_2023_1511_MOESM2_ESM.xlsx-E6b_Regulatory_unit_top_genes-Unnamed_461
Caption: to various clusters using well-established sets of marker genes (Fig. 3c and Supplementary Data **1**)  Supplementary Data 1

Genes (44): MKS1, COL16A1, CTXN1, DMKN, BASP1, TP73, SRPX2, KLHL6, UBXN10, DTX3, RFX2, KLB, RASA3, CEP126, SAXO2, CCDC190, WNK4, RFX3, STING1, MTX3, TP53AIP1, CIMAP3, FBXO48, AGBL3, BEST4, KANSL1L, MOCS3, DNAH5, SPMIP6, TMPRSS7, NCS1, LRRC10B, CNTNAP3, CFAP91, RHPN1, RAB36, SPATA18, DNAAF1, IGFBP2, TMEM52, SDR42E2, NEK10, CFAP157, FOXJ1
Column: 41392_2023_1511_MOESM2_ESM.xlsx-E6b_Regulatory_unit_top_genes-Unnamed_462
Caption: to various clusters using well-established sets of marker genes (Fig. 3c and Supplementary Data **1**)  Supplementary Data 1

Genes (46): TMPO, H2AX, DEPDC1B, CCNA2, MEGF6, SPON2, NUSAP1, RRM2, NEIL3, GINS3, MND1, CENPF, ASPM, DTYMK, CDKN3, PTTG1, H2AZ1, AURKB, TOP2A, CEP55, TYMS, NUF2, STMN1, PCLAF, FAM111A, BCL2L12, TK1, SEMA5A, RGS14, CDK1, TUBD1, ZBTB39, RACGAP1, TTK, CDCA3, FOXN1, MPHOSPH9, TM9SF1, ARHGAP33, MKI67, MXD3, PBK, OIP5, BIRC5, CENPW, HMGB2
Column: 41392_2023_1511_MOESM2_ESM.xlsx-E6b_Regulatory_unit_top_genes-Unnamed_463
Caption: to various clusters using well-established sets of marker genes (Fig. 3c and Supplementary Data **1**)  Supplementary Data 1

Genes (44): ACE2, PTPRCAP, OXNAD1, P2RY10, LTB, TNFRSF9, CISH, TRAT1, FLT3LG, CD40LG, CD3D, LCK, TRAF3IP3, LAT, SIRT1, ZAP70, SH2D2A, IL2RG, PRKCQ, CD3E, CORO1A, CD2, LIMD2, IL7R, CD48, LEF1, ODF2L, PTPN7, SPOCK2, SOCS1, CXCR3, ANLN, ITGA4, SLAMF1, RGL4, KLRB1, IL32, CD28, SIT1, STAT4, IL2RB, DPP4, MAF, UBASH3A
Column: 41392_2023_1511_MOESM2_ESM.xlsx-E6b_Regulatory_unit_top_genes-Unnamed_464
Caption: to various clusters using well-established sets of marker genes (Fig. 3c and Supplementary Data **1**)  Supplementary Data 1

Genes (27): CFAP161, RIPOR2, OMG, HOXB5, PHRF1, LRRC37A2, DDX31, KIAA0825, EFCAB12, MPHOSPH9, C4orf33, IGSF9, CFAP47, PATL2, MROH1, RUFY4, ACAP1, ZNF136, ST8SIA1, CCDC15, KIF27, DCLRE1B, STRC, RNF135, ARL17B, ESRRG, SLC5A9
Column: 41392_2023_1511_MOESM2_ESM.xlsx-E6b_Regulatory_unit_top_genes-Unnamed_465
Caption: to various clusters using well-established sets of marker genes (Fig. 3c and Supplementary Data **1**)  Supplementary Data 1

Genes (47): TRIB2, ITGB8, KRT23, BCAT1, CBR1, ANKRD36, GALNT5, GDF15, TMPRSS11A, KYNU, PDZK1IP1, CUBN, H1-0, COXFA4L3, ABCA12, EPS8, EEIG1, VEGFA, DUOX2, NEURL4, TXNRD1, CLDN4, DUSP10, SAT1, GULP1, OAS1, SLC20A2, GPR37, SHISA4, CLDN1, SLC7A11, TTC9, FAM89B, FAT1, PIP5K1B, SLC20A1, OAS3, DUOXA2, SLC6A14, PLEKHF1, LAMB3, CPA4, VNN1, IGFBP3, SLCO3A1, FUT3, EHD1
Column: 41392_2023_1511_MOESM2_ESM.xlsx-E6b_Regulatory_unit_top_genes-Unnamed_466
Caption: to various clusters using well-established sets of marker genes (Fig. 3c and Supplementary Data **1**)  Supplementary Data 1

Genes (42): PNPLA3, TBX1, NOTCH1, TMEM132A, ANKRD46, DENND1A, PRB1, TEDC2, USPL1, FILIP1L, ADAD2, CHCHD10, NGFR, SLC6A15, FGD3, CCDC144A, TFF1, NRL, PLCG1, SLC23A2, PARD6G, MAD2L2, SLC35F2, CYP2C18, ZNF276, GHDC, TIGD5, MT3, ZNF829, GCFC2, DVL1, SLC2A4RG, AFAP1L1, INPP5J, WDR72, LSAMP, STMN3, MYH10, ZNF845, PACC1, PLD1, USP20
Column: 41392_2023_1511_MOESM2_ESM.xlsx-E6b_Regulatory_unit_top_genes-Unnamed_467
Caption: to various clusters using well-established sets of marker genes (Fig. 3c and Supplementary Data **1**)  Supplementary Data 1

Genes (50): CYRIA, SLC16A10, ISG15, NPC1, HS3ST2, DST, PLXNC1, HIF1A, PDLIM3, GPR84, PHACTR1, ACTG2, PLSCR1, CASQ2, SDC2, MRAS, ETS2, SOD2, SPTSSA, ATP1B3, MREG, SRGN, CPA4, RP2, ZNF267, NR4A3, SOCS3, HTRA4, ZEB2, FNIP2, NINJ1, RSAD2, ANKRD22, LDHA, GK, ZFYVE16, MYL9, FPR3, DSE, USP18, COXFA4L3, ARL4C, LIMS1, CLEC5A, ATP13A3, CD44, TNFRSF1B, CCR5, IL1RN, IFIT1
Column: 41392_2023_1511_MOESM2_ESM.xlsx-E6b_Regulatory_unit_top_genes-Unnamed_468
Caption: to various clusters using well-established sets of marker genes (Fig. 3c and Supplementary Data **1**)  Supplementary Data 1

Genes (40): C16orf54, RND1, CLEC4E, AXL, EVI2B, MOGAT1, RLF, CCDC106, HFE, CD180, CORO6, GBGT1, PPARG, KAT8, SCNN1G, NEMP1, CCNJ, UGT1A6, CLEC6A, NINJ2, BTNL8, CCDC136, DTNB, P4HA3, P2RY13, MCEMP1, MUTYH, FOLR3, TCHP, PODN, FBXL14, USP29, TKT, IL17RB, ADGRE1, PDE6H, MKNK1, IGF1, PRAG1, POGLUT1
Column: 41392_2023_1511_MOESM2_ESM.xlsx-E6b_Regulatory_unit_top_genes-Unnamed_469
Caption: to various clusters using well-established sets of marker genes (Fig. 3c and Supplementary Data **1**)  Supplementary Data 1

Genes (46): ZBED6, NUCKS1, H1-4, NME6, SPHK2, SRSF7, EXOC7, SRSF10, NIPBL, HNRNPA2B1, HNRNPAB, N4BP2L2, RBM28, PARP2, ISG20L2, PNISR, DNAJC2, PNKP, PHYKPL, ESF1, NKTR, YIPF4, PRRC2C, CENPC, RBM25, STAG3, ARFGAP2, PNN, GART, PRP4K, SRRM2, ILF3, RBM39, LUC7L3, ANKRD11, TAF15, RSRP1, CWC22, FUS, HNRNPU, PA2G4, DDX46, PCF11, SUPT16H, ARGLU1, SCAF11
Column: 41392_2023_1511_MOESM2_ESM.xlsx-E6b_Regulatory_unit_top_genes-Unnamed_470
Caption: to various clusters using well-established sets of marker genes (Fig. 3c and Supplementary Data **1**)  Supplementary Data 1

Genes (41): PEG10, METTL6, ZFR2, MBLAC1, SPEG, SYT5, NRXN1, FZD9, SERPINI1, RASD2, CALD1, NOVA1, RASL11A, CACNA1H, TRO, KCNH2, ITGBL1, NPTX1, CACNA1A, PDE5A, ZNF785, CDH2, RTL8A, UNC80, SLC35D3, PRLR, SAA2, ALDH1L2, NEGR1, JAM3, FAT4, RETNLB, SP4, SMOC1, SIRT4, LY6H, CELF4, ADGRD1, ELN, TAGLN, TCEAL7
Column: 41392_2023_1511_MOESM2_ESM.xlsx-E6b_Regulatory_unit_top_genes-Unnamed_471
Caption: to various clusters using well-established sets of marker genes (Fig. 3c and Supplementary Data **1**)  Supplementary Data 1

Genes (37): ZNF34, ZNF311, ANOS1, NEUROD2, H4C16, SCN8A, FHOD3, SMO, MID2, PGBD2, CACNG8, SKAP1, BAIAP2, TULP4, LEO1, ORC1, C8orf48, ARX, CNIH3, CHN1, MFSD2B, RERGL, FAM86B1, PINLYP, LRRC2, TPSD1, CAPNS2, WNT10A, FOXN1, PRPF39, PAQR7, SMARCD3, CTRB1, TRIT1, CCND2, S100A12, MAST3
Column: 41392_2023_1511_MOESM2_ESM.xlsx-E6b_Regulatory_unit_top_genes-Unnamed_472
Caption: to various clusters using well-established sets of marker genes (Fig. 3c and Supplementary Data **1**)  Supplementary Data 1

Genes (46): PDPN, ITLN2, MMRN1, CAV1, WBP4, GRK5, AGER, XYLB, SHE, PPFIBP1, TNFAIP1, SPINDOC, CST5, RNF217, EIF2B3, KLHL4, WDSUB1, MBNL2, PTPN14, C2CD3, GGTLC1, PLAGL1, ANKRD1, TNS2, SUSD2, LIN7A, FMOD, KANK3, PTGS2, RTKN2, SLC1A1, SHH, CLDN18, TFPI, CD276, CAVIN2, ZNF708, C6orf141, NKX2-1, ATOH8, ARHGEF26, COL4A3, ATP11A, AQP4, ART4, CCDC9B
Column: 41392_2023_1511_MOESM2_ESM.xlsx-E6b_Regulatory_unit_top_genes-Unnamed_473
Caption: to various clusters using well-established sets of marker genes (Fig. 3c and Supplementary Data **1**)  Supplementary Data 1

Genes (41): EIF5B, GOSR1, NCBP3, TMTC4, HS1BP3, NIPBL, TPP2, NEK8, MDC1, GOPC, RNMT, DENR, CDC73, RASSF2, PPP4R2, ERLEC1, EIF5, SRRM2, ZC3H18, DENND2B, RBM17, CCDC122, RSBN1, TCEAL3, ICE1, PLEKHA8, ASB1, PWWP2A, SWI5, ROCK2, ABCF1, DENND2A, BLTP3B, UVRAG, SUDS3, ZNF470, DEDD2, FIBCD1, USP16, TRIM44, SMG6
Column: 41392_2023_1511_MOESM2_ESM.xlsx-E6b_Regulatory_unit_top_genes-Unnamed_474
Caption: to various clusters using well-established sets of marker genes (Fig. 3c and Supplementary Data **1**)  Supplementary Data 1

Genes (45): SLC2A12, B4GALT1, SPRR3, PPP1R3C, ANXA9, TCP11L2, H4C8, HSPB8, AIF1L, DEPP1, CAMK2N1, MPRIP, EVC, TRNP1, EMP1, SCEL, FBXO32, NDFIP2, MXD1, YPEL5, GCNT3, C6orf132, TAB3, SASH1, KRT80, AGRP, PRDM1, AQP7, SAMD9, ATG9B, NINL, NUDT18, KAZN, PDE9A, TEAD1, RDH13, ACTA2, REM1, FOLR3, SOD3, CLIC3, NCCRP1, TINCR, OXGR1, CRNN
Column: 41392_2023_1511_MOESM2_ESM.xlsx-E6b_Regulatory_unit_top_genes-Unnamed_475
Caption: to various clusters using well-established sets of marker genes (Fig. 3c and Supplementary Data **1**)  Supplementary Data 1

Genes (41): NT5DC3, ROR2, MFAP3L, TGFB1I1, TSPAN11, GREM2, MYLK, VCL, SACK1D, CNN1, ELAC2, NHSL2, PLN, SYT13, FGF9, SOD3, PDLIM7, ZNF790, KCNA5, PLXNA3, CCDC3, EDNRA, CASQ2, ZBTB17, RAMP1, LAMA4, LGR6, SERPINI1, SLC1A1, FRAS1, DNASE2B, GJB2, SH3BGR, PLOD1, LHX4, PIMREG, REM1, C1orf159, RHBDD1, WFDC1, CYP2A6
Column: 41392_2023_1511_MOESM2_ESM.xlsx-E6b_Regulatory_unit_top_genes-Unnamed_476
Caption: to various clusters using well-established sets of marker genes (Fig. 3c and Supplementary Data **1**)  Supplementary Data 1

Genes (38): NPR1, ZBTB45, TNPO3, SNPH, ATP9B, HECW2, SPIDR, AQP11, THRA, ZNF639, SLC25A24, NHERF4, P2RY11, CDK8, TFF1, NKPD1, ZNF777, ZNF10, HTR1F, SLC4A5, DLG2, PDGFC, NLRP12, CBX7, SLC23A2, CLDN12, ANKLE1, PTBP2, SLC46A1, RCC1, GALNT13, OSGIN1, DIP2C, LRRTM1, NKRF, SMTN, ALDOB, MYO7B
Column: 41392_2023_1511_MOESM2_ESM.xlsx-E6b_Regulatory_unit_top_genes-Unnamed_477
Caption: to various clusters using well-established sets of marker genes (Fig. 3c and Supplementary Data **1**)  Supplementary Data 1

Genes (47): DAPK3, VWA1, CDC34, DUSP5, CPXM2, NCCRP1, ISG15, ASAH2, OAS1, PLIN3, RAB24, GNA15, SERTAD1, PLEKHF1, PDZK1IP1, IKBKG, PRSS22, RHCG, FAM24B, SBNO2, OSGIN1, HEG1, PGM5, PRSS8, SPINT1, IRF7, JPH1, ABCB9, BNIP1, NRARP, NTHL1, RAB17, FAM89B, TMPRSS2, RND1, RELB, SLCO4A1, ARHGEF15, PMEPA1, MRGBP, IFIH1, ERO1A, RNF223, KISS1, TMBIM1, NECTIN2, PTCHD1
Column: 41392_2023_1511_MOESM2_ESM.xlsx-E6b_Regulatory_unit_top_genes-Unnamed_478
Caption: to various clusters using well-established sets of marker genes (Fig. 3c and Supplementary Data **1**)  Supplementary Data 1

Genes (50): TINAGL1, MEOX1, COL17A1, LAMA3, NR4A1, FRMD4B, ETS2, NR2F2, SACK1A, IFITM3, FAM110C, PIM3, IGFBP3, MEF2C, RAMP3, TRPM6, NR4A3, SOCS3, SH3BP5, SOSTDC1, LAMC2, HBEGF, NAALADL2, PTPN14, ITGB1, JAG2, GPR153, SAMSN1, IGF1, CYP1B1, ASAP1, ITGA6, FST, VEGFA, RDX, CCK, PLS3, PPFIBP1, NR4A2, TNFRSF12A, LYSMD1, ZFP36L2, SPHK1, LAMB3, COL6A6, CD34, THSD7A, SPTBN1, S100A2, HIF1A
Column: 41392_2023_1511_MOESM2_ESM.xlsx-E6b_Regulatory_unit_top_genes-Unnamed_479
Caption: to various clusters using well-established sets of marker genes (Fig. 3c and Supplementary Data **1**)  Supplementary Data 1

Genes (47): ATF3, MAOB, DERL3, TBC1D22A, SESN2, SNAI1, JUN, DDIT3, PABPC1, PLBD2, SLITRK5, JCHAIN, RHOB, SLC66A3, TPSAB1, DPT, KRT1, CREB5, KLF10, MMP10, CNBP, TSC22D3, CD27, ZPR1, NPPC, EMP3, BTG2, E2F5, ALG13, P2RX4, DDIT4, IGLL5, ARID5A, MEI1, VAMP2, AMHR2, SMPD1, ZFP36L2, TRIB3, ITM2C, SLC3A2, TNFRSF17, AKR1C1, TPSD1, ACOT7, SUPV3L1, FFAR2
Column: 41392_2023_1511_MOESM2_ESM.xlsx-E6b_Regulatory_unit_top_genes-Unnamed_480
Caption: to various clusters using well-established sets of marker genes (Fig. 3c and Supplementary Data **1**)  Supplementary Data 1

Genes (48): TMED2, CAPN10, CDK6, SACK1A, ID4, ALKBH7, UQCRQ, S100A16, PABPC1, FAM3D, KRT10, ASCL2, AP3S1, CTNNBIP1, EIF5A, PDCD4, LRRC26, IFRD2, ADIPOR1, TPD52, CRYL1, SVIP, HDDC2, MZT2A, SEC61G, CCNC, RWDD1, TPD52L1, SEC61B, POLDIP2, TMED3, RAB4A, FXYD3, ICAM3, NME4, NENF, ANAPC16, DNAJC4, GUK1, AQP5, OAT, P4HB, RBM3, PRADC1, NOL3, OST4, PPDPF, C12orf57
Column: 41392_2023_1511_MOESM2_ESM.xlsx-E6b_Regulatory_unit_top_genes-Unnamed_481
Caption: to various clusters using well-established sets of marker genes (Fig. 3c and Supplementary Data **1**)  Supplementary Data 1

Genes (51): IGF2R, TPM3, MBNL1, LRRFIP1, MTPN, NR3C1, ARHGDIA, QKI, ATP5F1E, TTL, COX17, EHBP1L1, CAP1, YWHAG, ITGB8, G6PD, B3GNT2, DENND4C, HACE1, TGOLN2, STX12, PRNP, PAK2, CDC50A, RAB31, AGFG1, NOP10, CSTB, EXOC5, PICALM, DAPK1, USP25, GNS, ACTR2, ATP6V1F, TMSB10, KLHL7, AMFR, PHLDA3, WSB1, IQGAP1, OSTM1, GLS, FCHO2, PLEKHB2, DCP2, ATP6V1E1, DUSP3, ATP11A, MOB1A, OAZ1
Column: 41392_2023_1511_MOESM2_ESM.xlsx-E6b_Regulatory_unit_top_genes-Unnamed_482
Caption: to various clusters using well-established sets of marker genes (Fig. 3c and Supplementary Data **1**)  Supplementary Data 1

Genes (43): CDH5, SLC35E4, COL4A2, SCUBE2, SEC16B, CPNE9, SLX1A, OLFML2B, SOX6, SKAP1, ADAMTS6, ETV1, ZFP82, NAV3, GPC3, TECPR1, CEL, NUAK1, MBNL2, PTP4A3, JAM3, NLRX1, SLC35F3, MPPED1, CDH13, PDPN, COL4A1, DNAJC18, CACNA1C, TBXA2R, NOTCH4, LDOC1, DIAPH3, CEACAM21, BUB1B, PKD2, ARHGEF15, FBXL20, JAG2, ATP6V1G3, TACR1, CALCRL, HAUS8
Column: 41392_2023_1511_MOESM2_ESM.xlsx-E6b_Regulatory_unit_top_genes-Unnamed_483
Caption: to various clusters using well-established sets of marker genes (Fig. 3c and Supplementary Data **1**)  Supplementary Data 1

Genes (44): ZNF366, CRHBP, SCN1B, CXCL6, TRIM27, SLC1A3, ISG15, SAV1, RBPJ, SH3TC2, LTN1, KAT2A, ACE, ZNF799, RIMS1, RABL3, ITPRID2, AQP6, ZNF33B, RWDD2B, NEDD9, RCBTB2, CDPF1, CASP12, SMAD9, DDX17, ZNF708, SLC16A14, EXOC3L2, RETN, TRAF1, MAN1B1, ADGRL2, SLAMF1, CYP4V2, RAPGEF4, PRKAB2, TUBG2, ENTR1, CERS5, TEAD2, TRAF6, CXCL12, GXYLT2
Column: 41392_2023_1511_MOESM2_ESM.xlsx-E6b_Regulatory_unit_top_genes-Unnamed_484
Caption: to various clusters using well-established sets of marker genes (Fig. 3c and Supplementary Data **1**)  Supplementary Data 1

Genes (35): GLRA3, GMPR, ZNF716, CDK2AP1, EFHD1, HOXB3, GABRA4, FAM114A2, ZFYVE26, SIDT1, FAM209A, TCOF1, MSANTD4, HSPB2, SLC2A4, PSD3, TMEM268, C1QTNF7, ADORA1, ZBTB14, ARHGAP31, NCDN, KCNT1, NXT2, TSTD3P, AKAP3, PARVB, OXT, CARD6, CIMIP2A, DPY19L3, RNF180, CSE1L, OXGR1, NT5DC2
Column: 41392_2023_1511_MOESM2_ESM.xlsx-E6b_Regulatory_unit_top_genes-Unnamed_485
Caption: to various clusters using well-established sets of marker genes (Fig. 3c and Supplementary Data **1**)  Supplementary Data 1

Genes (26): TCEA2, PFN4, TBC1D19, ZNF214, C8orf48, NUPR2, DGKG, CCNJ, CCDC160, GPATCH1, ZNF182, HHLA2, RSPH10B2, LY6H, FKRP, ZNF3, EME1, GPR83, GPR156, HCN4, FLRT2, ADAM32, RINL, TTC23, ZNF77, DOC2A
Column: 41392_2023_1511_MOESM2_ESM.xlsx-E6b_Regulatory_unit_top_genes-Unnamed_486
Caption: to various clusters using well-established sets of marker genes (Fig. 3c and Supplementary Data **1**)  Supplementary Data 1

Genes (43): DNAJC30, ZG16B, SUGCT, RASD1, ART3, SELENOK, MLEC, ILKAP, MANF, TGM1, ZNF713, NFIL3, AKR1C3, C11orf24, ARFIP2, DECR2, POU2AF3, TNFRSF17, SLC27A1, DERL3, HAX1, MSLN, TINF2, TMEM108, BCKDK, ADCK5, SDF2L1, ISYNA1, HERPUD1, JCHAIN, CLCN5, CLP1, POU2F3, TOR3A, PIGH, NOS1AP, DNAJB9, FXN, ELAVL1, GAS1, PNO1, ITM2C, ECHDC3
Column: 41392_2023_1511_MOESM2_ESM.xlsx-E6b_Regulatory_unit_top_genes-Unnamed_487
Caption: to various clusters using well-established sets of marker genes (Fig. 3c and Supplementary Data **1**)  Supplementary Data 1

Genes (37): FDXACB1, MTRF1, KDM5A, ARID4A, TMCC1, ROR2, PKD2, NLRX1, KLF16, OBI1, AKAP3, ORC2, ZNF880, MATCAP1, NCDN, LNPK, SPTLC3, PLXNA2, TMEM209, HSPA12A, THAP10, TMX3, EVC, NUDCD3, POLR3F, ALKBH1, IL19, DDX39B, ZC3H18, NARS2, VHL, ZNF90, L3MBTL4, UNC5CL, TNRC18, VAV3, ADAT2
Column: 41392_2023_1511_MOESM2_ESM.xlsx-E6b_Regulatory_unit_top_genes-Unnamed_488
Caption: to various clusters using well-established sets of marker genes (Fig. 3c and Supplementary Data **1**)  Supplementary Data 1

Genes (47): CDH3, MMP28, EAF1, CDR2, PPFIA1, RRAGC, SLK, SERPINB13, TOP2B, PPP3CB, LMBR1, MAGI2, MARVELD2, SMARCAL1, ANO1, GSE1, CLDN1, CCDC51, KLF8, PRR14L, CDKL4, CUL3, CYTH3, VEGFA, IGIP, FNIP1, LCOR, PPP6R1, TCF12, CHST1, SHOC1, SULT1B1, RAB15, AQP3, RPS6KA3, PABIR3, ENTPD3, ITGA6, IGHMBP2, TPRG1L, GP9, PIK3C3, REPS1, UXS1, PPP2R5D, ZNF443, KEAP1
Column: 41392_2023_1511_MOESM2_ESM.xlsx-E6b_Regulatory_unit_top_genes-Unnamed_489
Caption: to various clusters using well-established sets of marker genes (Fig. 3c and Supplementary Data **1**)  Supplementary Data 1

Genes (43): RGS13, ZNF738, ARMCX1, NKIRAS1, C10orf53, TMEM191C, PLCB2, AOC1, AVIL, BMX, MAFF, CNDP1, ZFYVE9, HOXA1, GPX3, IRAG2, ADAM20, SH2D6, CD300E, NRCAM, TSPAN15, C2orf15, LSS, NMB, LZTS1, PLCG2, ABCC10, PHOX2A, JMJD6, CECR2, POU2F3, SPIB, TMEM74B, FUNDC2, NCMAP, FABP3, RAB1A, KCNJ3, TOR2A, HTR3E, TAS1R3, ARNT2, POU2AF2
Column: 41392_2023_1511_MOESM2_ESM.xlsx-E6b_Regulatory_unit_top_genes-Unnamed_490
Caption: to various clusters using well-established sets of marker genes (Fig. 3c and Supplementary Data **1**)  Supplementary Data 1

Genes (42): CST3, HS1BP3, DUSP3, UPP1, CD1E, IL27, BATF3, QTGAL, VAT1, SUPV3L1, AMZ1, TPRA1, NT5DC4, LTB, MILR1, P2RX4, PLBD2, TIGAR, CLEC9A, LSP1, TRIB3, ITGAM, ANXA4, CD5L, PLEKHO1, PAPLN, NAALADL1, KIFC2, CEBPG, HS3ST2, TNIP3, CSF1, CD1D, IRAG2, HTN3, MYO5A, LGALS2, ROCK1, MAPKAPK3, HAVCR2, KCTD7, SHKBP1
Column: 41392_2023_1511_MOESM2_ESM.xlsx-E6b_Regulatory_unit_top_genes-Unnamed_491
Caption: to various clusters using well-established sets of marker genes (Fig. 3c and Supplementary Data **1**)  Supplementary Data 1

Genes (47): MMP1, IL33, OLFM2, WBP2NL, STMN3, CNGA1, SGCE, POSTN, EVA1A, RPUSD2, COL9A3, MMP3, ZNF346, ST6GALNAC3, COL1A1, DDR2, VASN, TNC, B3GNT9, BGN, RND3, COL3A1, TEKT3, IGFBP6, CPNE7, EMILIN1, SLC39A14, CHN1, CALD1, MGAT2, ADHFE1, COL6A2, GLYATL2, ELFN1, IER3, G0S2, TNXB, FGFR1, MLLT11, DLL1, SERPINH1, PDGFRB, DHX58, PTGIR, CFH, COL5A2, GGT5
Column: 41392_2023_1511_MOESM2_ESM.xlsx-E6b_Regulatory_unit_top_genes-Unnamed_492
Caption: to various clusters using well-established sets of marker genes (Fig. 3c and Supplementary Data **1**)  Supplementary Data 1

Genes (46): MZB1, HERPUD1, SPAG4, CSF3R, IGLL5, ITM2C, MIS18BP1, CEP44, MACF1, DERL3, STX1A, FKBP2, EMILIN1, AP4B1, SRPRB, XKR8, COL8A1, DNAJB9, ISG20, SVEP1, SEC11C, CAVIN2, PGLYRP2, SSR4, ISL2, MEI1, FKBP11, C2, C1QTNF2, ENAM, JCHAIN, ESRRA, FGF23, FREM1, CD27, PDK1, TNFRSF17, BMP4, LAMC3, CD79A, TXNDC15, IGLL1, VSTM4, PNOC, GNG7, NUP160
Column: 41392_2023_1511_MOESM2_ESM.xlsx-E6b_Regulatory_unit_top_genes-Unnamed_493
Caption: to various clusters using well-established sets of marker genes (Fig. 3c and Supplementary Data **1**)  Supplementary Data 1

Genes (38): FAM220A, USP35, TMEM128, C1orf56, TUBGCP4, NT5E, LIPH, BLZF1, HSPBAP1, UBE2D1, TFAP2C, RIN2, ZNF525, UBALD1, CTTN, PISD, CRMP1, AGMAT, TMED4, HNRNPH1, CNNM1, C19orf18, CYTH3, B4GALT1, PPCDC, B3GNT7, BSPRY, CACNA1B, ATP1B1, LRRC24, PLEKHF1, GIGYF1, GAN, CDC42SE1, RIOK1, DSEL, N4BP3, CTNNB1
Column: 41392_2023_1511_MOESM2_ESM.xlsx-E6b_Regulatory_unit_top_genes-Unnamed_494
Caption: to various clusters using well-established sets of marker genes (Fig. 3c and Supplementary Data **1**)  Supplementary Data 1

Genes (47): TCF25, EIF5B, COQ6, PDCD2L, NSRP1, SON, SCAND1, USP16, SRRM1, SCAF11, RRBP1, SRSF5, SLC25A27, BAG6, UBN1, CEP164, GPR108, GOLGB1, EIF5, S100A13, SIGIRR, MPHOSPH8, NKTR, ZC3H13, RTF1, GOLGA4, TRIM28, BOD1L1, DYNC1I2, MLEC, RSBN1, CCDC25, PNN, MTDH, TSSC4, DNAJC2, DDX5, AHI1, NOP14, RBMX2, ANKRD12, PPM1G, PNISR, UPF2, ZNF133, DDX46, DDX24
Column: 41392_2023_1511_MOESM2_ESM.xlsx-E6b_Regulatory_unit_top_genes-Unnamed_495
Caption: to various clusters using well-established sets of marker genes (Fig. 3c and Supplementary Data **1**)  Supplementary Data 1

Genes (42): RAMP1, TM4SF1, LCMT2, ADH7, DGCR6, MDM2, CAPN10, CTSV, PROM1, TXN, TLCD1, ABCD2, CDKN1A, RRAD, IDS, SEPSECS, MED31, RRP12, ME1, DIAPH2, CDKN2A, THOP1, AGPAT5, CNTNAP3, CLCN4, LRRC57, SH2D1B, ZNF614, PALLD, POMT2, CBR1, SRD5A3, LANCL3, COX10, CES2, CYP2S1, GRB10, TNNI3, SMIM5, PAX9, TXNRD1, ANKRD36
Column: 41392_2023_1511_MOESM2_ESM.xlsx-E6b_Regulatory_unit_top_genes-Unnamed_496
Caption: to various clusters using well-established sets of marker genes (Fig. 3c and Supplementary Data **1**)  Supplementary Data 1

Genes (42): LRP11, GRAMD2A, RPGRIP1L, TMEM231, TTLL7, HSBP1, PFKFB3, FOXJ1, LRRC23, RFX3, MAP1A, LRRC10B, CCP110, DNAAF1, PIERCE1, CIMIP1, KIF9, LARP6, CFAP90, CCDC78, C21orf58, SPAG6, PKIG, ODAD2, DMKN, OMG, H2AC8, ATP8A2, BASP1, FAM229B, MOK, C12orf75, SPAG8, HAGHL, H1-2, MAK, ZNF487, CFAP251, CCDC190, CLHC1, UCP2, IQCE
Column: 41392_2023_1511_MOESM2_ESM.xlsx-E6b_Regulatory_unit_top_genes-Unnamed_497
Caption: to various clusters using well-established sets of marker genes (Fig. 3c and Supplementary Data **1**)  Supplementary Data 1

Genes (45): OTX1, ZNF468, PPP1R13B, OVGP1, SIX3, XDH, CCDC6, TMEM37, NECAB1, MTMR1, RBM34, LEMD3, PRKAR2B, DSG2, TFCP2L1, ZNF703, DSTYK, RETSAT, MPV17L, GK5, LAPTM4B, SH2D4B, RNASEL, CRAMP1, MEIS2, SGK1, PCLO, FAM193B, WFDC8, EPAS1, ANKRD6, DMRTA2, RAB15, EHBP1, PAX7, TRHDE, UBAC2, L3MBTL3, GPR18, MAGI3, F3, ZMIZ2, ANKH, CYP2B6, TRAK2
Column: 41392_2023_1511_MOESM2_ESM.xlsx-E6b_Regulatory_unit_top_genes-Unnamed_498
Caption: to various clusters using well-established sets of marker genes (Fig. 3c and Supplementary Data **1**)  Supplementary Data 1

Genes (34): TMEM88, AIM2, CDCA7L, ARHGAP6, ZDHHC2, NRBP2, UBR7, KLHDC4, NUTM2D, FRAS1, ZNF391, USP51, NKAPD1, PRICKLE2, ZBTB25, NKAPL, APBA2, TRAM2, TEX10, CELF4, ZNF675, KAT2A, SLC5A5, DCK, WFIKKN1, LGMN, BAIAP3, PPFIA1, ADAMTS14, DEPDC5, ANKRD2, U2AF1L4, NFATC2, RAD17
Column: 41392_2023_1511_MOESM2_ESM.xlsx-E6b_Regulatory_unit_top_genes-Unnamed_499
Caption: to various clusters using well-established sets of marker genes (Fig. 3c and Supplementary Data **1**)  Supplementary Data 1

Genes (50): SMCHD1, SFPQ, HECTD1, TOMM70, BIRC6, EIF4G2, DHX9, DDX17, RLIM, POLR2B, HUWE1, TOP2B, TLK2, CEP350, OGT, ELF1, GPBP1, ARFGEF1, SLTM, MAP3K2, C1GALT1, SQSTM1, EIF3A, FBXW11, BPTF, CUL5, HNRNPD, PTBP1, PTPN4, BTBD7, HNRNPU, HSPA1B, PSPC1, AFTPH, PTPN13, HNRNPA2B1, KIF2A, EOGT, FNBP4, KIF21A, NFAT5, STIM2, PSME4, HNRNPAB, ANKRD11, DDX5, AFF4, XPO1, RBM12, ZNF638
Column: 41392_2023_1511_MOESM2_ESM.xlsx-E6b_Regulatory_unit_top_genes-Unnamed_500
Caption: to various clusters using well-established sets of marker genes (Fig. 3c and Supplementary Data **1**)  Supplementary Data 1

Genes (38): PUS7, DECR2, TMC8, FFAR2, NINJ1, GLIPR1, DDIT3, RHOF, TAF1D, TRAF1, COMMD5, SNAI1, TNIP2, JUN, CD83, CAMP, SP5, SIRAL1, GPR183, PPIF, ARID5A, PLAT, LAYN, ZNF35, RBM12B, PGBD2, ATF3, N4BP2L2, SERPINB1, ALDOC, TNFAIP8, TNNC1, TCP11L2, KAT2A, PAQR4, KLF10, KLF4, NRBF2
Column: 41392_2023_1511_MOESM2_ESM.xlsx-E6b_Regulatory_unit_top_genes-Unnamed_501
Caption: to various clusters using well-established sets of marker genes (Fig. 3c and Supplementary Data **1**)  Supplementary Data 1

Genes (37): KATNB1, CLCF1, TBCE, PRH2, PPP2R5D, ACTL10, GBP7, TNNT1, PLXDC1, IL34, CXCL10, PLCL2, SIAE, SNCG, RRP9, LGALS7, TMEM37, VSIR, RIPK3, DXO, ZNF35, MAVS, C2orf72, NEURL2, SLC33A2, MROH6, MYBL1, IL2RB, AKAP1, DLST, GDF10, ZNF391, ABCA4, APOBEC3G, PPARGC1A, GRPEL1, NPM2
Column: 41392_2023_1511_MOESM2_ESM.xlsx-E6b_Regulatory_unit_top_genes-Unnamed_502
Caption: to various clusters using well-established sets of marker genes (Fig. 3c and Supplementary Data **1**)  Supplementary Data 1

Genes (34): COL27A1, ZC3H10, PRDM16, PAN2, SYTL5, NPIPB5, CLCA2, TNFRSF10A, C19orf73, TGS1, ZDHHC9, GALNT6, MSMO1, CDADC1, ANKHD1-EIF4EBP3, CPEB1, TTI1, HCFC2, TFF1, FGF22, ZBTB26, USP40, FER, CNTN3, B3GNT2, VSIG8, LRRC31, RGS7BP, ZNF660, PPM1N, FOXA2, SNUPN, ZNF738, CHD7
Column: 41392_2023_1511_MOESM2_ESM.xlsx-E6b_Regulatory_unit_top_genes-Unnamed_503
Caption: to various clusters using well-established sets of marker genes (Fig. 3c and Supplementary Data **1**)  Supplementary Data 1

Genes (44): DPF3, GNLY, SH2D1A, PYHIN1, GFI1, CCL5, EOMES, CD247, KLRG1, KLRC1, CD2, SFMBT2, SAMD3, CD3G, NKG7, CD3E, CTSW, CD244, ITK, GZMH, LIMD2, DDX55, MAP4K1, S1PR4, RGL4, ZAP70, GZMA, KLRD1, MATK, ITPKA, GZMK, CEP63, KLRF1, OTOF, PRF1, XCL1, ARG2, GZMM, FHOD3, IL27RA, CD3D, SIT1, ANXA2R, LHX4
Column: 41392_2023_1511_MOESM2_ESM.xlsx-E6b_Regulatory_unit_top_genes-Unnamed_504
Caption: to various clusters using well-established sets of marker genes (Fig. 3c and Supplementary Data **1**)  Supplementary Data 1

Paper: PMC10256976 (part 10 of 42)
